Paper: PMC13217883 (part 1 of 2)
Gene lists read by software from the paper's tables and supplementary files (Rummagene). Names were converted to human gene symbols, whatever the organism studied; row order is not kept.

Column: mmc2.xlsx-C929_DEGs-_Mut_vs_Iso-All_Genes
Genes (1929): A2M, AAMDC, ABCA1, ABCA12, ABCB4, ABCG1, ABCG2, ABCG8, ABHD15, ABI3, ABO, ABTB2, ACADL, ACKR3, ACOT1, ACOT2, ACSF2, ACSL5, ACSM1, ACSM3, ACTA1, ACTBL2, ACTG2, ACTL8, ACTN1, ACYP2, ADA, ADAM12, ADAM28, ADAM9, ADAMTS1, ADAMTS15, ADAMTS3, ADAMTS4, ADAMTS5, ADAMTS6, ADAMTSL2, ADAMTSL4, ADCY2, ADCY4, ADCY8, ADGB, ADGRA2, ADGRF5, ADGRG2, ADGRG6, ADGRL4, ADRA1D, ADRA2C, ADRB2, AEBP1, AFAP1L1, AGBL4, AGER, AGMAT, AGTRAP, AHNAK, AJUBA, AK4, AK7, ALDH1A1, ALDH1A3, ALDH3A1, ALDH3B1, ALKAL1, ALKBH3, ALOX5AP, ALPK2, ALX1, AMIGO2, AMN, AMPD3, AMTN, AMZ1, ANGPTL4, ANGPTL7, ANKMY2, ANKRD1, ANKRD24, ANKRD33B, ANKRD34B, ANKS1B, ANLN, ANTXR1, ANXA1, ANXA10, ANXA11, ANXA3, ANXA4, ANXA5, ANXA8, ANXA8L1, AOPEP, AOX1, AP1M2, APBB1IP, APELA, APLNR, APOBEC3B, APOBEC3C, APOBEC3G, APOE, APOL1, APOL2, APOL3, APOL6, AQP1, AQP4, AR, ARAP2, ARAP3, AREG, ARHGAP10, ARHGAP11A, ARHGAP20, ARHGAP28, ARHGAP29, ARHGAP31, ARHGAP36, ARHGAP40, ARHGAP42, ARHGAP45, ARHGDIB, ARHGEF10, ARHGEF26, ARHGEF33, ARID5A, ARL14EPL, ARMCX2, ARMCX6, ARPC1B, ARPP21, ARSI, ARSJ, ARSL, ART4, ART5, ARX, ASAP3, ASB15, ASF1B, ASIC4, ASPM, ATAD2, ATL3, ATP10D, ATP1A2, ATP2A1, ATP6V0A4, ATP8A1, AUNIP, AURKA, AVIL, AXL, AZU1, B2M, B3GNT2, B4GALNT2, B4GALT1, BACE2, BAG3, BAMBI, BARX1, BARX2, BCAM, BCAN, BCL11A, BCL2L12, BCL6, BCL6B, BCO1, BEND4, BGN, BHLHE40, BHLHE41, BICC1, BIK, BIRC3, BIRC7, BMF, BMP1, BMP4, BMP6, BMP7, BMPER, BMX, BNC1, BOK, BORCS8-MEF2B, BRCA2, BST1, BST2, BTBD19, BTN3A3, BUB1, BUB1B, C11orf96, C12orf75, C19orf33, C1QL1, C1QL3, C1QL4, C1QTNF5, C1R, C1orf116, C1orf232, C1orf56, C1orf94, C22orf42, C4BPB, C4orf54, C5orf34, C5orf63, C6orf132, C6orf141, CA12, CA14, CA3, CA8, CABP1, CABP7, CABYR, CACNA2D1, CACNA2D4, CACNG5, CALCR, CALD1, CALHM2, CALHM4, CAMK1G, CAMK2N1, CAPG, CAPN14, CAPN6, CAPS2, CARD10, CARD11, CARD16, CARD6, CASP1, CASP4, CASP7, CASP8, CASQ1, CAST, CAV1, CAV2, CAVIN2, CAVIN3, CBLN1, CCBE1, CCDC102A, CCDC141, CCDC150, CCDC152, CCDC169, CCDC3, CCDC8, CCDC80, CCDC9B, CCIN, CCK, CCKAR, CCKBR, CCNB2, CCNO, CCNP, CCR10, CD109, CD22, CD248, CD36, CD4, CD40, CD44, CD53, CD68, CD9, CD93, CD99, CDA, CDC20, CDC25C, CDC42EP1, CDC42EP5, CDC45, CDCA2, CDCA5, CDCA7L, CDCA8, CDH1, CDH10, CDH23, CDH3, CDK18, CDK2, CDK6, CDKN2A, CDKN2B, CDKN2C, CDT1, CDX1, CEBPD, CEBPZOS, CELSR1, CENPF, CENPN, CENPVL2, CEP44, CEP55, CER1, CES5A, CFAP300, CFAP45, CFAP58, CFH, CFI, CGB8, CGNL1, CHAT, CHCHD2, CHMP4C, CHRDL1, CHRM5, CHRNA2, CHRNA9, CHST1, CHST15, CHST3, CIDEA, CILP, CILP2, CKAP2L, CLCF1, CLCNKB, CLDN1, CLDN10, CLDN11, CLDN6, CLDN7, CLEC1B, CLEC7A, CLIC3, CLIC6, CMKLR2, CMTM2, CMTM6, CNGA3, CNKSR3, CNN1, CNN2, CNTNAP2, COBLL1, COL11A1, COL13A1, COL16A1, COL18A1, COL24A1, COL25A1, COL28A1, COL4A1, COL4A2, COL4A5, COL4A6, COL5A1, COL5A2, COL6A2, COL6A5, COL6A6, COL8A1, COL8A2, COLEC12, COMMD3-BMI1, COX7A1, COXFA4L3, CPA4, CPAMD8, CPM, CPNE2, CPS1, CPVL, CPXM2, CPZ, CRABP1, CRACDL, CRACR2A, CRB2, CREB3L1, CREB3L2, CRHBP, CRIP1, CRISP3, CRYAB, CRYBB2, CRYBG1, CRYGC, CRYGN, CRYL1, CRYZ, CSDC2, CSF1, CSF1R, CSF2RB, CSMD2, CSMD3, CSN3, CSRNP1, CSRP2, CST1, CST2, CST5, CT45A1, CT45A10, CT45A3, CTBP2, CTBS, CTCFL, CTHRC1, CTNNA1, CTNNAL1, CTSC, CTSF, CTSH, CTSV, CTSZ, CTXN2, CTXN3, CX3CL1, CXCL14, CXCL16, CXCL9, CYB5R2, CYBA, CYBRD1, CYP17A1, CYP1B1, CYP24A1, CYP26A1, CYP26B1, CYP27A1, CYP2J2, CYP2S1, CYP3A5, CYS1, DAAM2, DAB2, DAPP1, DBH, DBX2, DCAF12L1, DCBLD1, DCDC2, DCDC2C, DCST2, DDAH1, DDIAS, DDX60, DDX60L, DEMA1, DENND2D, DEPDC1, DEPP1, DGLUCY, DHRS2, DIO3, DIPK1C, DIPK2A, DIRAS2, DIRAS3, DKK1, DKK2, DKK4, DLC1, DLX3, DMKN, DMP1, DNAAF3, DNAH17, DNAH3, DNAH7, DNAJA4, DNAJC22, DNASE2, DOCK10, DOCK2, DOCK4, DOCK9, DPP10, DPP4, DPPA2, DPPA4, DPY19L2, DPYD, DRAM1, DRC4, DSC2, DSC3, DSG2, DSP, DTL, DTX1, DTX3L, DUSP19, DYSF, EBI3, ECEL1, ECHDC3, ECT2, EDN1, EDN2, EDN3, EDNRA, EDNRB, EFEMP1, EFEMP2, EFHD1, EFNA1, EFNB1, EGFR, EGR2, EHD2, EHD4, ELF1, ELF3, ELF4, ELK3, ELMOD1, ELN, EMILIN2, EMILIN3, EMP1, EMP2, EMP3, ENG, ENPEP, ENTPD1, EOGT, EOMES, EPAS1, EPB41L2, EPDR1, EPHA2, EPHB1, EPHB4, EPHX4, EPPK1, EPS8L2, EPSTI1, EPYC, ERBB2, ERCC6L, ERF, ERG, ERMN, ERP27, ERVFRD-1, ERVH48-1, ERVMER34-1, ERVV-1, ERVV-2, ESAM, ESCO2, ESM1, ESRP1, ESRP2, ESRRB, ETS1, ETV6, EVA1A, EVA1B, EXOC3L2, EXPH5, EYA1, EYA4, EZR, F11R, F13A1, F2RL1, F2RL2, F3, FABP4, FAM111A, FAM114A1, FAM13A, FAM162B, FAM20A, FAM43A, FAM89A, FANCB, FANCI, FANK1, FAP, FAT1, FAT2, FBLN1, FBLN5, FBN1, FBXO32, FCGRT, FERMT1, FES, FGB, FGF1, FGF19, FGF20, FGF7, FGFBP2, FGFR3, FHIP1A, FHL2, FHOD1, FIBIN, FIGN, FILIP1, FILIP1L, FKBP10, FKBP14, FLI1, FLNA, FLNB, FLRT2, FLRT3, FLT1, FLVCR2, FMN1, FMO4, FN1, FNDC1, FNDC3B, FOSB, FOSL2, FOXA3, FOXC1, FOXC2, FOXD1, FOXE1, FOXF2, FOXL1, FOXO1, FOXP2, FOXP4, FOXQ1, FOXS1, FPGT, FPGT-TNNI3K, FREM1, FREM2, FRMD6, FRMD8, FSTL1, FSTL3, FSTL5, FUOM, FXYD5, FYCO1, FZD2, FZD6, GABRA3, GABRA5, GABRG3, GABRR1, GAD2, GADD45B, GADD45G, GALM, GALNT10, GALNT14, GALNT5, GALNT6, GALNT7, GAREM1, GAS7, GASK1B, GATA3, GATA6, GBP1, GBP3, GBP4, GBP5, GBP6, GCH1, GCNT1, GDF7, GFAP, GFI1, GFPT2, GFRA1, GHR, GIMAP6, GINS4, GIPC3, GJA1, GJA10, GJA3, GJA4, GJA5, GKN1, GLI2, GLI3, GLIPR1, GLIPR1L2, GLIPR2, GLIS3, GLMP, GLP2R, GLRA1, GLRA2, GLRB, GMPR, GNB4, GNG11, GNG12, GNG4, GNG5, GNG7, GNGT2, GNRH2, GOLIM4, GPC4, GPC5, GPC6, GPER1, GPR143, GPR160, GPR183, GPR39, GPR50, GPRC5B, GPSM3, GRAMD2B, GRAP, GRB14, GREM1, GRHL1, GRHL3, GRIA3, GRIK2, GRTP1, GSDMD, GSN, GSX2, GTSE1, GUCA1A, GUCY1B1, GULP1, GXYLT2, H1-2, H2AC11, H2AC13, H2BC11, H2BC12, H3C10, H3C12, H3C8, H4C8, HAAO, HABP2, HACD4, HAP1, HAPLN1, HAPLN3, HASPIN, HAUS4, HAVCR1, HAVCR2, HBD, HBP1, HCLS1, HCRTR2, HEG1, HEPH, HERC5, HERC6, HES1, HEXB, HEY2, HFE, HHIP, HHIPL1, HIC1, HIVEP3, HJURP, HK2, HKDC1, HLA-B, HLA-C, HLA-DQA2, HLA-E, HMCN1, HMCN2, HMGA2, HMMR, HMOX1, HNF1B, HNMT, HOXA4, HOXB9, HPDL, HPGD, HRH2, HS3ST3B1, HS6ST2, HSD17B11, HSD17B14, HSD3B1, HSFY1, HSFY2, HSPA1L, HSPA2, HSPB1, HSPB3, HSPB7, HSPB8, HSPG2, HTR1B, HTR1D, HTR1F, HTRA1, HTRA3, HYAL4, HYDIN, ICAM1, ICAM3, ICOSLG, ID1, ID3, IER3, IFI16, IFI35, IFI44L, IFI6, IFIT1, IFIT2, IFIT3, IFITM1, IFITM2, IFITM3, IGF1, IGF2, IGFBP2, IGFBP3, IGFBP4, IGFBP5, IGFBP6, IGFBP7, IGFL3, IKBKE, IL10RA, IL11, IL13RA1, IL17RA, IL17RC, IL18, IL18R1, IL18RAP, IL1R1, IL20RA, IL20RB, IL31RA, IL32, IL4R, IL6, IL6R, IL6ST, IMPA2, INAVA, INHBA, INHBB, INPP5F, INPPL1, IQCC, IQGAP2, IRAG1, IRAG2, IRAK4, IRF1, IRF6, IRX1, IRX2, IRX6, ISM1, ITGA1, ITGA11, ITGA2, ITGA5, ITGAV, ITGB3, ITGB5, ITGB6, ITGBL1, ITIH4, ITIH5, ITIH6, ITLN1, ITPKB, ITPR1, ITPR2, ITPRIP, ITPRIPL2, JADE1, JAG1, JAK3, JAML, JCAD, JPH2, JUNB, KANK1, KANK2, KANK4, KCNC2, KCNC3, KCNF1, KCNG3, KCNIP2, KCNIP4, KCNJ16, KCNJ2, KCNK9, KCNN4, KCNQ3, KCNQ5, KDELR3, KIAA0040, KIAA1217, KIAA1755, KIF11, KIF12, KIF14, KIF18A, KIF23, KIF25, KIF2C, KIF4A, KIFC1, KIT, KL, KLF4, KLF5, KLHDC7B, KLHL30, KLK5, KLK6, KLK7, KLK8, KLRG2, KRT14, KRT17, KRT18, KRT19, KRT23, KRT34, KRT7, KRT8, KRT80, KRTAP2-3, L1TD1, L3MBTL4, LAMA3, LAMA4, LAMB1, LAMB2, LAMC1, LAMC2, LAMP3, LAYN, LBX2, LCA5L, LCAT, LCTL, LDB3, LDLRAD2, LDLRAD4, LDLRAP1, LEF1, LEFTY2, LGALS1, LGI1, LHFPL6, LHX5, LHX8, LIMA1, LIMS1, LIMS2, LIMS3, LIPH, LITAF, LIX1, LLGL2, LMCD1, LMOD1, LMOD3, LNX1, LOC102723475, LOC107983987, LOX, LOXL1, LOXL2, LOXL4, LPAR1, LPAR5, LPCAT2, LPP, LRATD2, LRBA, LRFN2, LRIG3, LRIT3, LRP10, LRP4, LRRC1, LRRC15, LRRC2, LRRC32, LRRC3B, LRRC61, LRRC63, LRRIQ3, LRRK1, LRRN4, LSR, LTBP1, LTBP3, LTBR, LUM, LXN, LYN, LYPD1, LYPD6, LYPD6B, LYVE1, MAB21L2, MAFK, MAGEB1, MAGEB2, MAGEL2, MAGT1, MAL, MAL2, MAMDC2, MAMLD1, MAP1LC3C, MAP3K1, MAP3K13, MAP3K20, MAP7D3, MARCO, MARVELD2, MASP1, MAT1A, MATN2, MATN3, MBNL1, MBP, MCM5, MCOLN2, MCTP1, MCUB, MDFI, MDFIC, MECOM, MEDAG, MEGF6, MEIOC, MEIS1, MEIS2, MELK, MEOX2, MERTK, METTL24, MFAP2, MFGE8, MGAM, MGARP, MGP, MGST1, MGST2, MICA, MICAL2, MICB, MILR1, MKRN3, MKX, MLKL, MMD2, MME, MMP10, MMP12, MMP14, MMP19, MMP2, MMP23B, MMRN2, MOCOS, MOG, MOV10, MRGPRE, MRGPRF, MRLN, MRPL48, MS4A6A, MS4A6E, MSANTD1, MSLN, MSN, MSRB3, MSX1, MSX2, MT2A, MTARC2, MTCL1, MTCP1, MTFR2, MUC1, MX1, MX2, MXRA8, MYADML2, MYBPC2, MYEOV, MYH14, MYH2, MYH9, MYL12A, MYL4, MYL7, MYLK, MYLK2, MYO10, MYO16, MYO18B, MYO1E, MYO5B, MYO5C, MYOZ1, MYOZ2, MYRF, NABP1, NACC2, NAPEPLD, NAT1, NAT2, NBL1, NBPF14, NBPF19, NBPF26, NCF2, NDE1, NDNF, NEB, NECTIN4, NEDD1, NEDD4, NEDD9, NEK2, NEK6, NEK9, NELL1, NEMP1, NEMP2, NEURL1B, NEXN, NFATC1, NFATC2, NFIA, NFIC, NFKB2, NID1, NID2, NIPAL4, NKX3-2, NKX6-1, NLGN4Y, NLRP5, NLRP7, NMI, NMU, NNMT, NODAL, NOG, NOS1, NOSTRIN, NOTCH2, NOTCH2NLA, NOTCH3, NOX4, NPC2, NPFF, NPNT, NPPB, NPY, NPY1R, NPY2R, NPY4R, NR2E1, NR2F2, NRGN, NRK, NSUN7, NT5E, NTS, NUF2, NUPR1, NWD2, NXF3, OAS3, OCLN, ODAPH, OIP5, OLFML1, OLFML2A, ONECUT3, OPCML, OPRK1, OR2A7, OR2L13, OSBPL3, OSR1, OSR2, OTUD7B, OVCH2, OXER1, OXGR1, OXTR, P2RY1, P2RY2, P3H2, P4HA1, PABPC1L2A, PABPC1L2B, PABPC4L, PACSIN3, PALLD, PALM2AKAP2, PALMD, PAPSS2, PAQR9, PARM1, PARP12, PARP14, PARP9, PARVA, PAX5, PAX6, PAX7, PBXIP1, PCDH20, PCDHA2, PCDHA6, PCDHA7, PCDHB15, PCDHGA11, PCDHGB3, PCGF5, PCSK5, PDE5A, PDE8B, PDGFB, PDGFRA, PDGFRB, PDGFRL, PDLIM1, PDLIM2, PDLIM3, PDLIM4, PDLIM5, PDPN, PDYN, PEAR1, PGCKA1, PGGHG, PGM2, PHACTR2, PHLDB2, PHYHD1, PI16, PIEZO1, PIK3AP1, PIK3CG, PIRT, PIWIL2, PKHD1, PKIB, PKN3, PKNOX2, PLA2G4A, PLA2R1, PLAAT4, PLAT, PLAU, PLAUR, PLBD1, PLCB1, PLCB3, PLCG2, PLCL2, PLD1, PLD6, PLEK2, PLEKHA2, PLEKHA7, PLEKHD1, PLEKHF1, PLEKHG3, PLEKHG4, PLEKHG7, PLIN2, PLIN3, PLK2, PLOD1, PLOD2, PLP2, PLPP3, PLPPR1, PLPPR5, PLS1, PLS3, PLSCR1, PLSCR4, PLXND1, PMAIP1, PMEPA1, PMP22, PODN, POGLUT3, POLQ, POLR1E, PORCN, POSTN, POU2F2, POU3F1, POU4F3, POU5F1B, PPBP, PPFIBP2, PPIC, PPP1R13L, PPP1R3B, PPP1R3G, PPP2R5A, PRAME, PRDM1, PRICKLE3, PRKG2, PRMT2IP, PROCR, PRODH, PROK1, PROM1, PROS1, PROSER2, PROX1, PROX2, PRPH, PRPS2, PRR11, PRR15, PRR20A, PRR5L, PRRX1, PRSS23, PRSS35, PRXL2C, PSMB8, PSMB9, PSMG3, PSORS1C1, PSTPIP2, PTGER4, PTGFR, PTGS2, PTH1R, PTPN14, PTPRE, PTPRK, PUS7L, PWWP3B, PXDC1, PYCARD, PYGL, QNG1, RAB13, RAB20, RAB25, RAB29, RAB31, RAB32, RAB34, RAB37, RAB42, RAB7B, RAC2, RAD51, RAD51AP1, RADX, RAI14, RAI2, RARRES2, RASGEF1B, RASGRF2, RASGRP1, RASL12, RASSF3, RASSF9, RBM24, RBM38, RBM43, RBM47, RBMS2, RBP7, RBPMS, RBPMS2, RCN3, RCSD1, RDH10, REG1A, RELL1, RELN, REM2, REST, RFPL4A, RFPL4AL1, RFPL4B, RFTN1, RFX6, RGCC, RGMA, RGS1, RGS20, RGS3, RGS5, RHBDF1, RHBDF2, RHBDL3, RHOC, RHOD, RHOG, RHOJ, RHOU, RHPN2, RIGI, RIN3, RIPK3, RIPOR3, RMI2, RNASE1, RND3, RNF128, RNF213, RNF43, ROBO1, ROBO4, ROR1, RORA, RP1, RPE65, RPS6KA2, RRAS, RRBP1, RREB1, RSPO3, RTKN2, RTL5, RTP5, RUBCNL, RUNX1, RUNX2, RXRG, S100A11, S100A13, S100A16, S100A2, S100A4, S1PR1, S1PR5, SACK1A, SACK1B, SACK1G, SALL1, SAMD13, SAMD9, SAMD9L, SAMSN1, SBSPON, SCARA3, SCIN, SCN1A, SCN5A, SCUBE2, SDC2, SDC4, SEC16B, SEC24D, SELE, SELENOP, SELP, SELPLG, SEMA3E, SEMA5B, SEMA6A, SEPTIN4, SERPINA3, SERPINA9, SERPINB2, SERPINE2, SERPING1, SERPINH1, SERTM2, SFN, SFRP2, SFRP4, SGCG, SGMS2, SGO1, SH3D19, SH3RF2, SH3TC2, SHC3, SHCBP1, SHE, SHH, SHISA2, SHROOM3, SHROOM4, SIAH3, SIDT1, SIGIRR, SIGLEC15, SIGLEC6, SIM2, SIPA1L1, SIX4, SIX5, SKA1, SKA3, SKAP2, SLAMF1, SLAMF7, SLC12A1, SLC12A3, SLC12A4, SLC12A8, SLC16A12, SLC16A3, SLC16A4, SLC16A5, SLC17A8, SLC17A9, SLC18A3, SLC1A3, SLC24A3, SLC25A12, SLC25A43, SLC26A4, SLC27A2, SLC27A6, SLC28A3, SLC2A1, SLC2A10, SLC2A12, SLC2A13, SLC34A2, SLC35F2, SLC39A8, SLC49A3, SLC4A11, SLC4A4, SLC52A3, SLC5A1, SLC5A12, SLC6A4, SLC7A10, SLC7A2, SLC7A7, SLC8B1, SLCO2B1, SLFN12, SLFN13, SLITRK6, SMAD3, SMAD6, SMAD7, SMAD9, SMAGP, SMARCA2, SMC4, SMCO3, SMCO4, SMIM10, SMOC2, SMPDL3B, SNAI1, SNAI2, SNTB1, SNX33, SNX7, SNX8, SORBS3, SORCS3, SOWAHB, SOX17, SOX3, SOX7, SOX9, SP100, SP140, SP140L, SP8, SPANXB1, SPANXN3, SPARC, SPATA18, SPHK1, SPMIP3, SPOCD1, SPON1, SPP1, SPR, SPRY1, SPSB1, SPTA1, SRPX, SRPX2, SSC5D, SSH3, SSPN, SST, SSX2B, ST3GAL1, STAP2, STARD13, STARD4, STAT1, STAT3, STAT6, STBD1, STC1, STC2, STEAP3, STIL, STING1, STK17A, STK17B, STK26, STK3, STK32B, STON1-GTF2A1L, STRA6, STRIP2, STX11, SUCLG2, SUGCT, SULT1C2, SULT1C4, SWAP70, SYDE1, SYNC, SYNDIG1L, SYNPO, SYNPO2L, SYT10, SYT2, SYT9, SYTL5, TACSTD2, TAF11L12, TAF4B, TAGLN2, TANC1, TAP1, TBC1D3L, TBR1, TBX15, TBX18, TBX20, TBX4, TBXA2R, TC2N, TCAF1, TCEAL6, TCF19, TCF21, TCF24, TCF7L1, TCHH, TCIM, TDO2, TDRD10, TDRD5, TEAD1, TEAD2, TEAD3, TEAD4, TECTA, TEK, TENM1, TENM3, TENT5B, TENT5C, TEX13B, TEX13C, TEX26, TFAP2C, TFEB, TFEC, TFPI, TFPI2, TGFB1, TGFB1I1, TGFB2, TGFBI, TGFBR2, TGIF1, TGIF2, TGM2, THBD, THBS1, THBS2, THBS3, THRB, TIAM2, TICAM1, TIMELESS, TIMP1, TIMP3, TINAGL1, TJP2, TK1, TLCD2, TLL1, TLN1, TLR10, TLR2, TLR3, TLR4, TLR6, TM4SF1, TM4SF18, TMBIM1, TMC6, TMCO4, TMEM102, TMEM106A, TMEM117, TMEM119, TMEM123, TMEM125, TMEM132E, TMEM139, TMEM144, TMEM154, TMEM161B, TMEM171, TMEM215, TMEM220, TMEM243, TMEM37, TMEM52B, TMEM92, TMOD1, TMPRSS11F, TMPRSS6, TMSB4Y, TMT1B, TNC, TNFAIP3, TNFAIP8, TNFRSF10A, TNFRSF10B, TNFRSF10C, TNFRSF10D, TNFRSF12A, TNFRSF19, TNFRSF9, TNFSF10, TNFSF11, TNFSF13, TNFSF15, TNNC1, TNNI3, TNNI3K, TNNT1, TNR, TNS3, TNS4, TOM1L1, TOR4A, TOX3, TP53I13, TP53TG3B, TP63, TPD52L1, TPM1, TPM2, TPX2, TRABD2A, TRABD2B, TRAM2, TRIL, TRIM34, TRIM38, TRIM43B, TRIM49, TRIM49D1, TRIM5, TRIM56, TRIM59, TRIM6, TRIML2, TRIP13, TRIP6, TRPA1, TRPC4, TRPS1, TSHZ1, TSPAN12, TSPAN13, TSPAN9, TSPEAR, TSPO, TSPYL5, TTC29, TTLL7, TUBA1C, TUBB6, TWIST1, TYMP, TYRP1, UACA, UAP1L1, UBE2E3, UBL3, UCP2, UGT2B7, UGT3A2, UGT8, ULK4, UNC13D, UNC93B1, UPP2, USP18, USP2, USP43, UST, UTY, VAMP5, VAMP8, VASN, VCAM1, VCAN, VDR, VGLL2, VGLL3, VIPR2, VIT, VNN2, VSIG2, VSIR, VSNL1, VSTM2B, VWA1, WASF3, WDR38, WIPF1, WLS, WNK4, WNT11, WNT2B, WNT5A, WWC1, WWC2, WWTR1, XAGE2, YAP1, YBX2, YBX3, ZAP70, ZBED2, ZBTB42, ZBTB7C, ZC3H12A, ZCCHC24, ZFHX2, ZFHX3, ZFHX4, ZFP28, ZFP3, ZFP36, ZFP36L1, ZFP36L2, ZFPM2, ZNF132, ZNF177, ZNF185, ZNF229, ZNF280A, ZNF300, ZNF311, ZNF350, ZNF385B, ZNF429, ZNF432, ZNF433, ZNF454, ZNF467, ZNF469, ZNF471, ZNF493, ZNF506, ZNF558, ZNF568, ZNF572, ZNF585B, ZNF587B, ZNF595, ZNF626, ZNF662, ZNF667, ZNF677, ZNF717, ZNF726, ZNF732, ZNF736, ZNF737, ZNF829, ZNF835, ZNF841, ZNF850, ZNF883, ZYG11A

Column: mmc2.xlsx-C929_DEGs-_Mut_vs_Iso-Coding_Genes
Genes (1905): A2M, AAMDC, ABCA1, ABCA12, ABCB4, ABCG1, ABCG2, ABCG8, ABHD15, ABI3, ABTB2, ACADL, ACKR3, ACOT1, ACOT2, ACSF2, ACSL5, ACSM1, ACSM3, ACTA1, ACTBL2, ACTG2, ACTL8, ACTN1, ACYP2, ADA, ADAM12, ADAM28, ADAM9, ADAMTS1, ADAMTS15, ADAMTS3, ADAMTS4, ADAMTS5, ADAMTS6, ADAMTSL2, ADAMTSL4, ADCY2, ADCY4, ADCY8, ADGRA2, ADGRF5, ADGRG2, ADGRG6, ADGRL4, ADRA1D, ADRA2C, ADRB2, AEBP1, AFAP1L1, AGBL4, AGER, AGMAT, AGTRAP, AHNAK, AJUBA, AK4, AK7, ALDH1A1, ALDH1A3, ALDH3A1, ALDH3B1, ALKAL1, ALKBH3, ALOX5AP, ALPK2, ALX1, AMIGO2, AMN, AMPD3, AMTN, AMZ1, ANGPTL4, ANGPTL7, ANKMY2, ANKRD1, ANKRD24, ANKRD33B, ANKRD34B, ANKS1B, ANLN, ANTXR1, ANXA1, ANXA10, ANXA11, ANXA3, ANXA4, ANXA5, ANXA8, ANXA8L1, AOPEP, AOX1, AP1M2, APBB1IP, APELA, APLNR, APOBEC3B, APOBEC3C, APOBEC3G, APOE, APOL1, APOL2, APOL3, APOL6, AQP1, AQP4, AR, ARAP2, ARAP3, AREG, ARHGAP10, ARHGAP11A, ARHGAP20, ARHGAP28, ARHGAP29, ARHGAP31, ARHGAP36, ARHGAP45, ARHGDIB, ARHGEF10, ARHGEF26, ARHGEF33, ARID5A, ARL14EPL, ARMCX2, ARMCX6, ARPC1B, ARPP21, ARSI, ARSJ, ARSL, ART4, ART5, ARX, ASAP3, ASB15, ASF1B, ASIC4, ASPM, ATAD2, ATL3, ATP10D, ATP1A2, ATP2A1, ATP6V0A4, ATP8A1, AUNIP, AURKA, AVIL, AXL, AZU1, B2M, B3GNT2, B4GALNT2, B4GALT1, BACE2, BAG3, BAMBI, BARX1, BARX2, BCAM, BCAN, BCL11A, BCL2L12, BCL6, BCL6B, BCO1, BEND4, BGN, BHLHE40, BHLHE41, BICC1, BIK, BIRC3, BIRC7, BMF, BMP1, BMP4, BMP6, BMP7, BMPER, BMX, BNC1, BOK, BORCS8-MEF2B, BRCA2, BST1, BST2, BTN3A3, BUB1, BUB1B, C11orf96, C12orf75, C19orf33, C1QL1, C1QL3, C1QL4, C1QTNF5, C1R, C1orf116, C1orf56, C1orf94, C22orf42, C4BPB, C5orf34, C5orf63, C6orf132, C6orf141, CA12, CA14, CA3, CA8, CABP1, CABP7, CABYR, CACNA2D1, CACNA2D4, CACNG5, CALCR, CALD1, CALHM2, CALHM4, CAMK1G, CAMK2N1, CAPG, CAPN14, CAPN6, CAPS2, CARD10, CARD11, CARD16, CARD6, CASP1, CASP4, CASP7, CASP8, CASQ1, CAST, CAV1, CAV2, CAVIN2, CAVIN3, CBLN1, CCBE1, CCDC102A, CCDC141, CCDC150, CCDC152, CCDC169, CCDC3, CCDC8, CCDC80, CCDC9B, CCIN, CCK, CCKAR, CCKBR, CCNB2, CCNO, CCNP, CCR10, CD109, CD22, CD248, CD36, CD4, CD40, CD44, CD53, CD68, CD9, CD93, CD99, CDA, CDC20, CDC25C, CDC42EP1, CDC42EP5, CDC45, CDCA2, CDCA5, CDCA7L, CDCA8, CDH1, CDH10, CDH23, CDH3, CDK18, CDK2, CDK6, CDKN2A, CDKN2B, CDKN2C, CDT1, CDX1, CEBPD, CEBPZOS, CELSR1, CENPF, CENPN, CEP44, CEP55, CER1, CES5A, CFAP300, CFAP45, CFAP58, CFH, CFI, CGB8, CGNL1, CHAT, CHCHD2, CHMP4C, CHRDL1, CHRM5, CHRNA2, CHRNA9, CHST1, CHST15, CHST3, CIDEA, CILP, CILP2, CKAP2L, CLCF1, CLCNKB, CLDN1, CLDN10, CLDN11, CLDN6, CLDN7, CLEC1B, CLEC7A, CLIC3, CLIC6, CMKLR2, CMTM2, CMTM6, CNGA3, CNKSR3, CNN1, CNN2, CNTNAP2, COBLL1, COL11A1, COL13A1, COL16A1, COL18A1, COL24A1, COL25A1, COL28A1, COL4A1, COL4A2, COL4A5, COL4A6, COL5A1, COL5A2, COL6A2, COL6A6, COL8A1, COL8A2, COLEC12, COMMD3-BMI1, COX7A1, COXFA4L3, CPA4, CPAMD8, CPM, CPNE2, CPS1, CPVL, CPXM2, CPZ, CRABP1, CRACDL, CRACR2A, CRB2, CREB3L1, CREB3L2, CRHBP, CRIP1, CRISP3, CRYAB, CRYBB2, CRYBG1, CRYGC, CRYGN, CRYL1, CRYZ, CSDC2, CSF1, CSF1R, CSF2RB, CSMD2, CSMD3, CSN3, CSRNP1, CSRP2, CST1, CST2, CST5, CT45A1, CT45A10, CT45A3, CTBP2, CTBS, CTCFL, CTHRC1, CTNNA1, CTNNAL1, CTSC, CTSF, CTSH, CTSV, CTSZ, CTXN2, CTXN3, CX3CL1, CXCL14, CXCL16, CXCL9, CYB5R2, CYBA, CYBRD1, CYP17A1, CYP1B1, CYP24A1, CYP26A1, CYP26B1, CYP27A1, CYP2J2, CYP2S1, CYP3A5, CYS1, DAAM2, DAB2, DAPP1, DBH, DBX2, DCAF12L1, DCBLD1, DCDC2, DCDC2C, DCST2, DDAH1, DDIAS, DDX60, DDX60L, DEMA1, DENND2D, DEPDC1, DEPP1, DGLUCY, DHRS2, DIO3, DIPK1C, DIPK2A, DIRAS2, DIRAS3, DKK1, DKK2, DKK4, DLC1, DLX3, DMKN, DMP1, DNAAF3, DNAH3, DNAH7, DNAJA4, DNAJC22, DNASE2, DOCK10, DOCK2, DOCK4, DOCK9, DPP10, DPP4, DPPA2, DPPA4, DPY19L2, DPYD, DRAM1, DRC4, DSC2, DSC3, DSG2, DSP, DTL, DTX1, DTX3L, DUSP19, DYSF, EBI3, ECEL1, ECHDC3, ECT2, EDN1, EDN2, EDN3, EDNRA, EDNRB, EFEMP1, EFEMP2, EFHD1, EFNA1, EFNB1, EGFR, EGR2, EHD2, EHD4, ELF1, ELF3, ELF4, ELK3, ELMOD1, ELN, EMILIN2, EMILIN3, EMP1, EMP2, EMP3, ENG, ENPEP, ENTPD1, EOGT, EOMES, EPAS1, EPB41L2, EPDR1, EPHA2, EPHB1, EPHB4, EPHX4, EPPK1, EPS8L2, EPSTI1, EPYC, ERBB2, ERCC6L, ERF, ERG, ERMN, ERP27, ERVFRD-1, ERVV-1, ERVV-2, ESAM, ESCO2, ESM1, ESRP1, ESRP2, ESRRB, ETS1, ETV6, EVA1A, EVA1B, EXOC3L2, EXPH5, EYA1, EYA4, EZR, F11R, F13A1, F2RL1, F2RL2, F3, FABP4, FAM111A, FAM114A1, FAM13A, FAM162B, FAM20A, FAM43A, FAM89A, FANCB, FANCI, FANK1, FAP, FAT1, FAT2, FBLN1, FBLN5, FBN1, FBXO32, FCGRT, FERMT1, FES, FGB, FGF1, FGF19, FGF20, FGF7, FGFBP2, FGFR3, FHIP1A, FHL2, FHOD1, FIBIN, FIGN, FILIP1, FILIP1L, FKBP10, FKBP14, FLI1, FLNA, FLNB, FLRT2, FLRT3, FLT1, FLVCR2, FMN1, FMO4, FN1, FNDC1, FNDC3B, FOSB, FOSL2, FOXA3, FOXC1, FOXC2, FOXD1, FOXE1, FOXF2, FOXL1, FOXO1, FOXP2, FOXP4, FOXQ1, FOXS1, FPGT, FPGT-TNNI3K, FREM1, FREM2, FRMD6, FRMD8, FSTL1, FSTL3, FSTL5, FUOM, FXYD5, FYCO1, FZD2, FZD6, GABRA3, GABRA5, GABRG3, GABRR1, GAD2, GADD45B, GADD45G, GALM, GALNT10, GALNT14, GALNT5, GALNT6, GALNT7, GAREM1, GAS7, GASK1B, GATA3, GATA6, GBP1, GBP3, GBP4, GBP5, GBP6, GCH1, GCNT1, GDF7, GFAP, GFI1, GFPT2, GFRA1, GHR, GIMAP6, GINS4, GIPC3, GJA1, GJA10, GJA3, GJA4, GJA5, GKN1, GLI2, GLI3, GLIPR1, GLIPR1L2, GLIPR2, GLIS3, GLMP, GLP2R, GLRA1, GLRA2, GLRB, GMPR, GNB4, GNG11, GNG12, GNG4, GNG5, GNG7, GNGT2, GNRH2, GOLIM4, GPC4, GPC5, GPC6, GPER1, GPR143, GPR160, GPR183, GPR39, GPR50, GPRC5B, GPSM3, GRAMD2B, GRAP, GRB14, GREM1, GRHL1, GRHL3, GRIA3, GRIK2, GRTP1, GSDMD, GSN, GSX2, GTSE1, GUCA1A, GUCY1B1, GULP1, GXYLT2, H1-2, H2AC11, H2AC13, H2BC11, H2BC12, H3C10, H3C12, H3C8, H4C8, HAAO, HABP2, HACD4, HAP1, HAPLN1, HAPLN3, HASPIN, HAUS4, HAVCR1, HAVCR2, HBD, HBP1, HCLS1, HCRTR2, HEG1, HEPH, HERC5, HERC6, HES1, HEXB, HEY2, HFE, HHIP, HHIPL1, HIC1, HIVEP3, HJURP, HK2, HKDC1, HLA-B, HLA-C, HLA-DQA2, HLA-E, HMCN1, HMGA2, HMMR, HMOX1, HNF1B, HNMT, HOXA4, HOXB9, HPDL, HPGD, HRH2, HS3ST3B1, HS6ST2, HSD17B11, HSD17B14, HSD3B1, HSFY1, HSFY2, HSPA1L, HSPA2, HSPB1, HSPB3, HSPB7, HSPB8, HSPG2, HTR1B, HTR1D, HTR1F, HTRA1, HTRA3, HYAL4, HYDIN, ICAM1, ICAM3, ICOSLG, ID1, ID3, IER3, IFI16, IFI35, IFI44L, IFI6, IFIT1, IFIT2, IFIT3, IFITM1, IFITM2, IFITM3, IGF1, IGF2, IGFBP2, IGFBP3, IGFBP4, IGFBP5, IGFBP6, IGFBP7, IGFL3, IKBKE, IL10RA, IL11, IL13RA1, IL17RA, IL17RC, IL18, IL18R1, IL18RAP, IL1R1, IL20RA, IL20RB, IL31RA, IL32, IL4R, IL6, IL6R, IL6ST, IMPA2, INAVA, INHBA, INHBB, INPP5F, INPPL1, IQCC, IQGAP2, IRAG1, IRAG2, IRAK4, IRF1, IRF6, IRX1, IRX2, IRX6, ISM1, ITGA1, ITGA11, ITGA2, ITGA5, ITGAV, ITGB3, ITGB5, ITGB6, ITGBL1, ITIH4, ITIH5, ITIH6, ITLN1, ITPKB, ITPR1, ITPR2, ITPRIP, ITPRIPL2, JADE1, JAG1, JAK3, JAML, JCAD, JPH2, JUNB, KANK1, KANK2, KANK4, KCNC2, KCNC3, KCNF1, KCNG3, KCNIP2, KCNIP4, KCNJ16, KCNJ2, KCNK9, KCNN4, KCNQ3, KCNQ5, KDELR3, KIAA1217, KIAA1755, KIF11, KIF12, KIF14, KIF18A, KIF23, KIF25, KIF2C, KIF4A, KIFC1, KIT, KL, KLF4, KLF5, KLHDC7B, KLHL30, KLK5, KLK6, KLK7, KLK8, KLRG2, KRT14, KRT17, KRT18, KRT19, KRT23, KRT34, KRT7, KRT8, KRT80, KRTAP2-3, L1TD1, L3MBTL4, LAMA3, LAMA4, LAMB1, LAMB2, LAMC1, LAMC2, LAMP3, LAYN, LBX2, LCA5L, LCAT, LCTL, LDB3, LDLRAD2, LDLRAD4, LDLRAP1, LEF1, LEFTY2, LGALS1, LGI1, LHFPL6, LHX5, LHX8, LIMA1, LIMS1, LIMS2, LIMS3, LIPH, LITAF, LIX1, LLGL2, LMCD1, LMOD1, LMOD3, LNX1, LOC102723475, LOX, LOXL1, LOXL2, LOXL4, LPAR1, LPAR5, LPCAT2, LPP, LRATD2, LRBA, LRFN2, LRIG3, LRIT3, LRP10, LRP4, LRRC1, LRRC15, LRRC2, LRRC32, LRRC3B, LRRC61, LRRC63, LRRIQ3, LRRK1, LRRN4, LSR, LTBP1, LTBP3, LTBR, LUM, LXN, LYN, LYPD1, LYPD6, LYPD6B, LYVE1, MAB21L2, MAFK, MAGEB1, MAGEB2, MAGEL2, MAGT1, MAL, MAL2, MAMDC2, MAMLD1, MAP1LC3C, MAP3K1, MAP3K13, MAP3K20, MAP7D3, MARCO, MARVELD2, MASP1, MAT1A, MATN2, MATN3, MBNL1, MBP, MCM5, MCOLN2, MCTP1, MCUB, MDFI, MDFIC, MECOM, MEDAG, MEGF6, MEIOC, MEIS1, MEIS2, MELK, MEOX2, MERTK, METTL24, MFAP2, MFGE8, MGAM, MGARP, MGP, MGST1, MGST2, MICA, MICAL2, MICB, MILR1, MKRN3, MKX, MLKL, MMD2, MME, MMP10, MMP12, MMP14, MMP19, MMP2, MMP23B, MMRN2, MOCOS, MOG, MOV10, MRGPRE, MRGPRF, MRLN, MRPL48, MS4A6A, MS4A6E, MSANTD1, MSLN, MSN, MSRB3, MSX1, MSX2, MT2A, MTCL1, MTCP1, MTFR2, MUC1, MX1, MX2, MXRA8, MYADML2, MYBPC2, MYEOV, MYH14, MYH2, MYH9, MYL12A, MYL4, MYL7, MYLK, MYLK2, MYO10, MYO16, MYO18B, MYO1E, MYO5B, MYO5C, MYOZ1, MYOZ2, MYRF, NABP1, NACC2, NAPEPLD, NAT1, NAT2, NBL1, NCF2, NDE1, NDNF, NEB, NECTIN4, NEDD1, NEDD4, NEDD9, NEK2, NEK6, NEK9, NELL1, NEMP1, NEMP2, NEURL1B, NEXN, NFATC1, NFATC2, NFIA, NFIC, NFKB2, NID1, NID2, NIPAL4, NKX3-2, NKX6-1, NLGN4Y, NLRP5, NLRP7, NMI, NMU, NNMT, NODAL, NOG, NOS1, NOSTRIN, NOTCH2, NOTCH2NLA, NOTCH3, NOX4, NPC2, NPFF, NPNT, NPPB, NPY, NPY1R, NPY2R, NPY4R, NR2E1, NR2F2, NRGN, NRK, NSUN7, NT5E, NTS, NUF2, NUPR1, NWD2, NXF3, OAS3, OCLN, ODAPH, OIP5, OLFML1, OLFML2A, ONECUT3, OPCML, OPRK1, OR2A7, OR2L13, OSBPL3, OSR1, OSR2, OTUD7B, OVCH2, OXER1, OXGR1, OXTR, P2RY1, P2RY2, P3H2, P4HA1, PABPC1L2A, PABPC1L2B, PACSIN3, PALLD, PALM2AKAP2, PALMD, PAPSS2, PAQR9, PARM1, PARP12, PARP14, PARP9, PARVA, PAX5, PAX6, PAX7, PBXIP1, PCDH20, PCDHA2, PCDHA6, PCDHA7, PCDHB15, PCDHGA11, PCDHGB3, PCGF5, PCSK5, PDE5A, PDE8B, PDGFB, PDGFRA, PDGFRB, PDGFRL, PDLIM1, PDLIM2, PDLIM3, PDLIM4, PDLIM5, PDPN, PDYN, PEAR1, PGCKA1, PGGHG, PGM2, PHACTR2, PHLDB2, PHYHD1, PI16, PIEZO1, PIK3AP1, PIK3CG, PIRT, PIWIL2, PKHD1, PKIB, PKN3, PKNOX2, PLA2G4A, PLA2R1, PLAAT4, PLAT, PLAU, PLAUR, PLBD1, PLCB1, PLCB3, PLCG2, PLCL2, PLD1, PLD6, PLEK2, PLEKHA2, PLEKHA7, PLEKHD1, PLEKHF1, PLEKHG3, PLEKHG4, PLEKHG7, PLIN2, PLIN3, PLK2, PLOD1, PLOD2, PLP2, PLPP3, PLPPR1, PLPPR5, PLS1, PLS3, PLSCR1, PLSCR4, PLXND1, PMAIP1, PMEPA1, PMP22, PODN, POGLUT3, POLQ, POLR1E, PORCN, POSTN, POU2F2, POU3F1, POU4F3, POU5F1B, PPBP, PPFIBP2, PPIC, PPP1R13L, PPP1R3B, PPP1R3G, PPP2R5A, PRAME, PRDM1, PRICKLE3, PRKG2, PRMT2IP, PROCR, PRODH, PROK1, PROM1, PROS1, PROSER2, PROX1, PROX2, PRPH, PRPS2, PRR11, PRR15, PRR20A, PRR5L, PRRX1, PRSS23, PRSS35, PRXL2C, PSMB8, PSMB9, PSMG3, PSORS1C1, PSTPIP2, PTGER4, PTGFR, PTGS2, PTH1R, PTPN14, PTPRE, PTPRK, PUS7L, PWWP3B, PXDC1, PYCARD, PYGL, QNG1, RAB13, RAB20, RAB25, RAB29, RAB31, RAB32, RAB34, RAB37, RAB42, RAB7B, RAC2, RAD51, RAD51AP1, RADX, RAI14, RAI2, RARRES2, RASGEF1B, RASGRF2, RASGRP1, RASL12, RASSF3, RASSF9, RBM24, RBM38, RBM43, RBM47, RBMS2, RBP7, RBPMS, RBPMS2, RCN3, RCSD1, RDH10, REG1A, RELL1, RELN, REM2, REST, RFPL4A, RFPL4AL1, RFPL4B, RFTN1, RFX6, RGCC, RGMA, RGS1, RGS20, RGS3, RGS5, RHBDF1, RHBDF2, RHBDL3, RHOC, RHOD, RHOG, RHOJ, RHOU, RHPN2, RIGI, RIN3, RIPK3, RIPOR3, RMI2, RNASE1, RND3, RNF128, RNF213, RNF43, ROBO1, ROBO4, ROR1, RORA, RP1, RPE65, RPS6KA2, RRAS, RRBP1, RREB1, RSPO3, RTKN2, RTL5, RTP5, RUBCNL, RUNX1, RUNX2, RXRG, S100A11, S100A13, S100A16, S100A2, S100A4, S1PR1, S1PR5, SACK1A, SACK1B, SACK1G, SALL1, SAMD13, SAMD9, SAMD9L, SAMSN1, SBSPON, SCARA3, SCIN, SCN1A, SCN5A, SCUBE2, SDC2, SDC4, SEC16B, SEC24D, SELE, SELENOP, SELP, SELPLG, SEMA3E, SEMA5B, SEMA6A, SERPINA3, SERPINA9, SERPINB2, SERPINE2, SERPING1, SERPINH1, SFN, SFRP2, SFRP4, SGCG, SGMS2, SGO1, SH3D19, SH3RF2, SH3TC2, SHC3, SHCBP1, SHE, SHH, SHISA2, SHROOM3, SHROOM4, SIAH3, SIDT1, SIGIRR, SIGLEC15, SIGLEC6, SIM2, SIPA1L1, SIX4, SIX5, SKA1, SKA3, SKAP2, SLAMF1, SLAMF7, SLC12A1, SLC12A3, SLC12A4, SLC12A8, SLC16A12, SLC16A3, SLC16A4, SLC16A5, SLC17A8, SLC17A9, SLC18A3, SLC1A3, SLC24A3, SLC25A12, SLC25A43, SLC26A4, SLC27A2, SLC27A6, SLC28A3, SLC2A1, SLC2A10, SLC2A12, SLC2A13, SLC34A2, SLC35F2, SLC39A8, SLC49A3, SLC4A11, SLC4A4, SLC52A3, SLC5A1, SLC5A12, SLC6A4, SLC7A10, SLC7A2, SLC7A7, SLC8B1, SLCO2B1, SLFN12, SLFN13, SLITRK6, SMAD3, SMAD6, SMAD7, SMAD9, SMAGP, SMARCA2, SMC4, SMCO3, SMCO4, SMIM10, SMOC2, SMPDL3B, SNAI1, SNAI2, SNTB1, SNX33, SNX7, SNX8, SORBS3, SORCS3, SOWAHB, SOX17, SOX3, SOX7, SOX9, SP100, SP140, SP140L, SP8, SPANXB1, SPANXN3, SPARC, SPATA18, SPHK1, SPMIP3, SPOCD1, SPON1, SPP1, SPR, SPRY1, SPSB1, SPTA1, SRPX, SRPX2, SSC5D, SSH3, SSPN, SST, SSX2B, ST3GAL1, STAP2, STARD13, STARD4, STAT1, STAT3, STAT6, STBD1, STC1, STC2, STEAP3, STIL, STING1, STK17A, STK17B, STK26, STK3, STK32B, STON1-GTF2A1L, STRA6, STRIP2, STX11, SUCLG2, SUGCT, SULT1C2, SULT1C4, SWAP70, SYDE1, SYNC, SYNDIG1L, SYNPO, SYNPO2L, SYT10, SYT2, SYT9, SYTL5, TACSTD2, TAF4B, TAGLN2, TANC1, TAP1, TBC1D3L, TBR1, TBX15, TBX18, TBX20, TBX4, TBXA2R, TC2N, TCAF1, TCEAL6, TCF19, TCF21, TCF24, TCF7L1, TCHH, TCIM, TDO2, TDRD10, TDRD5, TEAD1, TEAD2, TEAD3, TEAD4, TECTA, TEK, TENM1, TENM3, TENT5B, TENT5C, TEX13B, TEX13C, TEX26, TFAP2C, TFEB, TFEC, TFPI, TFPI2, TGFB1, TGFB1I1, TGFB2, TGFBI, TGFBR2, TGIF1, TGIF2, TGM2, THBD, THBS1, THBS2, THBS3, THRB, TIAM2, TICAM1, TIMELESS, TIMP1, TIMP3, TINAGL1, TJP2, TK1, TLCD2, TLL1, TLN1, TLR10, TLR2, TLR3, TLR4, TLR6, TM4SF1, TM4SF18, TMBIM1, TMC6, TMCO4, TMEM102, TMEM106A, TMEM117, TMEM119, TMEM123, TMEM125, TMEM132E, TMEM139, TMEM144, TMEM154, TMEM161B, TMEM171, TMEM215, TMEM220, TMEM243, TMEM37, TMEM52B, TMEM92, TMOD1, TMPRSS11F, TMPRSS6, TMSB4Y, TMT1B, TNC, TNFAIP3, TNFAIP8, TNFRSF10A, TNFRSF10B, TNFRSF10C, TNFRSF10D, TNFRSF12A, TNFRSF19, TNFRSF9, TNFSF10, TNFSF11, TNFSF13, TNFSF15, TNNC1, TNNI3, TNNI3K, TNNT1, TNR, TNS3, TNS4, TOM1L1, TOR4A, TOX3, TP53I13, TP53TG3B, TP63, TPD52L1, TPM1, TPM2, TPX2, TRABD2A, TRABD2B, TRAM2, TRIL, TRIM34, TRIM38, TRIM49, TRIM49D1, TRIM5, TRIM56, TRIM59, TRIM6, TRIML2, TRIP13, TRIP6, TRPA1, TRPC4, TRPS1, TSHZ1, TSPAN12, TSPAN13, TSPAN9, TSPEAR, TSPO, TSPYL5, TTC29, TTLL7, TUBA1C, TUBB6, TWIST1, TYMP, TYRP1, UACA, UAP1L1, UBE2E3, UBL3, UCP2, UGT2B7, UGT3A2, UGT8, ULK4, UNC13D, UNC93B1, UPP2, USP18, USP2, USP43, UST, UTY, VAMP5, VAMP8, VASN, VCAM1, VCAN, VDR, VGLL2, VGLL3, VIPR2, VIT, VNN2, VSIG2, VSIR, VSNL1, VSTM2B, VWA1, WASF3, WDR38, WIPF1, WLS, WNK4, WNT11, WNT2B, WNT5A, WWC1, WWC2, WWTR1, XAGE2, YAP1, YBX2, YBX3, ZAP70, ZBED2, ZBTB42, ZBTB7C, ZC3H12A, ZCCHC24, ZFHX2, ZFHX3, ZFHX4, ZFP28, ZFP3, ZFP36, ZFP36L1, ZFP36L2, ZFPM2, ZNF132, ZNF177, ZNF185, ZNF229, ZNF280A, ZNF300, ZNF311, ZNF350, ZNF385B, ZNF429, ZNF432, ZNF433, ZNF454, ZNF467, ZNF469, ZNF471, ZNF493, ZNF506, ZNF558, ZNF568, ZNF572, ZNF585B, ZNF587B, ZNF595, ZNF626, ZNF662, ZNF667, ZNF677, ZNF717, ZNF726, ZNF732, ZNF736, ZNF737, ZNF829, ZNF835, ZNF841, ZNF850, ZNF883, ZYG11A
